Paper: PMC8983775
Source: Rummagene, which extracts columns of genes from supplementary tables. Genes are given as human symbols even where the study used another organism, and not in the table's order.

Column: 41598_2022_Article_9476.nxml--Gene; 41598_2022_Article_9476.nxml--Genes
Caption: SMSCs (Fig. 3). In the proliferation stage, the comprehensive stability rankings showed that GAPDH (2.**4**)  Stability ranking of candidate reference genes during induced differentiation of bovine SMSCs analyzed by the three combined algorithmsGeNorm18S rRNAACTBB2MEIF3KEMDGAPDHHPRT1LRP10MARVELD1PPIARPLP0RPS15ARPS9TBPUXTYWHAZ
Genes (15): LRP10, EIF3K, ACTB, B2M, MARVELD1, RPLP0, EMD, TBP, UXT, GAPDH, PPIA, RPS15A, HPRT1, RPS9, YWHAZ
